Source: Rummagene, which extracts columns of genes from supplementary tables. Genes are given as human symbols even where the study used another organism, and not in the table's order.

Genes (6): CENPE, CYP2C9, FLVCR1, GAPDH, LCAT, NQO1
Column: 12859_2023_5220_MOESM2_ESM.docx-0-Primer
Caption: Additional file 2: Table S2. List of primers

Genes (5): CENPE, CYP2C9, FLVCR1, LCAT, NQO1
Column: 12859_2023_Article_5220.nxml--Gene_symbol
Caption: the survival of HCC with P < 0.05 in the TCGA dataset, of which **1**  The coefficient of the 5 genesFLVCR1CENPELCATCYP2C9NQO1

Paper: PMC9996845
